Paper: PMC7969882
Source: Rummagene, which extracts columns of genes from supplementary tables. Genes are given as human symbols even where the study used another organism, and not in the table's order.

Column: fvets-08-639752.nxml--Gene_symbol
Caption: mRNAs selected from key pathways known to influence oviductal function and two endogenous controls (**Table 1**)  Primer sequences of genes analyzed by real-time PCRIL1BIL2RAIL6RTAB1TGFB1TNFR1RGS2PTGES2PTGES3IFNAR2MX1MX2OAS1YISG15PPIAGAPDH
Genes (15): IL6R, ISG15, TAB1, IL2RA, PTGES3, MX1, RGS2, PPIA, TGFB1, IFNAR2, IL1B, PTGES2, MX2, TNFRSF1A, GAPDH
